Source: Rummagene, which extracts columns of genes from supplementary tables. Genes are given as human symbols even where the study used another organism, and not in the table's order.

Genes (7): B2M, BAX, BCL2, CASP3, NFE2L2, PPARG, TP53
Column: cmar-12-7913.nxml--Gene

Paper: PMC7468519
